Paper: PMC12628480
Source: Rummagene, which extracts columns of genes from supplementary tables. Genes are given as human symbols even where the study used another organism, and not in the table's order.

Column: 10875_2025_1958_MOESM1_ESM.docx-0-Gene
Genes (5): DDX41, TNFAIP3, SOCS1, CASP10, ARPC1B
